Paper: PMC6169805
Source: Rummagene, which extracts columns of genes from supplementary tables. Genes are given as human symbols even where the study used another organism, and not in the table's order.

Column: v1.xml-Table_1-Gene_symbol
Genes (9): PANK4, TPH1, AKR1C3, CYP1B1, SGPP2, HMGCL, MAOA, ALDH1A3, PRODH

Column: v1.xml-Table_2-Gene_symbol
Genes (20): PLA2G12A, G6PD, PIK3C2B, MTHFR, CA9, NDST1, PMVK, PLD2, UST, LYPLA2, PIGK, HMOX1, ALDH1B1, GALNT18, NDUFS2, PIP5K1C, ADPRM, PIK3C2A, CAD, GDA
